Paper: PMC11189816
Source: Rummagene, which extracts columns of genes from supplementary tables. Genes are given as human symbols even where the study used another organism, and not in the table's order.

Column: 41380_2024_Article_2422.nxml-Table_1-Proneuropeptide; 41380_2024_Article_2422.nxml-Table_3-Proneuropeptide
Genes (7): ADM, CHGB, NPPC, NTS, SST, TMSB10, TMSB4X
